Source: Rummagene, which extracts columns of genes from supplementary tables. Genes are given as human symbols even where the study used another organism, and not in the table's order.

Genes (9): CD69, CD8A, NCAM1, PTPRC, CD19, ITGA1, CD4, CD28, ITGAE
Column: main.nxml--Marker
Caption: Prepare the flow cytometry antibody panel (**Table 1**)  Primary surface antibody staining panel: Pt25 multilineage panelCD45CD19CD3CD4CD8γδTCRCD45RACD197 (CCR7)CD56CD69CD103CD49aCD28CD314 (NKG2D)HLA-A2, A28HLA-B12HLA-ABC

Paper: PMC10050767
